Paper: PMC11808086
Gene lists read by software from the paper's tables and supplementary files (Rummagene). Names were converted to human gene symbols, whatever the organism studied; row order is not kept.

Column: 41598_2025_Article_88337.nxml-Table_3-Function
Genes (8): F9, F5, F2, F3, F8, ATP5PF, F10, F7
